Gene lists read by software from the paper's tables and supplementary files (Rummagene). Names were converted to human gene symbols, whatever the organism studied; row order is not kept.

Genes (6): C2, MT-ND1, MT-ND2, MT-ND3, MT-ND4, TWF1
Column: supp_gku466_nar-01074-a-2014-File010.pdf-0-Gene
Caption: SUPPLEMENTARY DATA

Genes (6): C2, MT-CYB, MT-ND1, MT-ND4, MT-ND5, TWF1
Column: supp_gku466_nar-01074-a-2014-File010.pdf-2-Unnamed_0
Caption: SUPPLEMENTARY DATA

Paper: PMC4081083
